Paper: PMC5316246
Source: Rummagene, which extracts columns of genes from supplementary tables. Genes are given as human symbols even where the study used another organism, and not in the table's order.

Column: ijpr-15-677.nxml--Formulation
Caption: hardness, friability and disintegration time were investigated. The results obtained have been shown in **Table 4**  The results of physicochemical evaluations on series A, B, C and D of ranitidine ODT formulations (results are presented as mean ± standard deviationF1F2F3F4F4aF4bF5F6F7F8F9F10F11F12F13F14F15
Genes (10): ATP5PF, F10, F11, F12, F2, F3, F5, F7, F8, F9
